Paper: PMC10262849
Source: Rummagene, which extracts columns of genes from supplementary tables. Genes are given as human symbols even where the study used another organism, and not in the table's order.

Column: Table_1.xlsx-Supplemental_Table_1-Nearest_gene_ucsc
Caption: in studies including both T1D and T2D ( Figure 2 ; Table 4 ; **Supplementary Table 1**)  Click here for additional data file
Genes (115): SPAG17, RLN3, DCUN1D2, STAT5B, NEBL, GJA5, JARID2, RNF43, TBC1D14, VPS52, IL23A, PRKAG2, NAV2, PSKH1, TMOD1, SPIDR, RAD50, IRF2, TXNIP, GALNT2, C1QTNF1, IGFL3, RUFY1, SLC1A5, FKBP5, DDX5, CUX1, PIP5K1C, STK24, CRPPA, PRSS50, IFI16, TUBB, HSPBAP1, ARPC1B, ZNF843, TBC1D1, RYBP, STXBP6, MCM2, ADPRHL1, TMEM217, LMNTD1, TMEM123, RBMS1, DLX5, PPP1R18, ANKRD12, COMMD1, CPT1A, NME7, REV1, STC2, ELMO1, MTHFD1L, CRISPLD2, CNTN3, MAPK8IP3, EML2, SYNPO2, SETBP1, CASS4, BRD2, FKBPL, TP53BP2, TVP23C-CDRT4, PTBP3, SART1, ZSCAN26, TAB2, SLC6A16, MTURN, TRIM62, MS4A1, MACF1, CACNA1C, THEMIS, ZFAT, SLC22A15, PIK3CG, KANK2, ANKRD11, SLC27A3, PDE8B, DST, KIF17, CNOT6L, UPK2, EXOC3, MBNL1, STAB2, TRIM29, C1RL, ZFP36L1, INPP4B, ELF1, UTRN, SDE2, B4GALT5, NR1H4, THBS2, GRK5, TWF2, ADAMTS1, SLC37A1, KLF12, DCTN2, BMP7, CCNL1, NR2F2, MTA2, SLA2, BANP, PTPRN2, WDR46

Column: Table_1.xlsx-Supplemental_Table_2-Gene
Caption: in studies including both T1D and T2D ( Figure 2 ; Table 4 ; **Supplementary Table 1**)  Click here for additional data file
Genes (12): TXNIP, CPT1A, PRKAG2, STAT5A, MS4A1, MACF1, FKBP5, SLC1A5, STC2, ARPC1B, SLC27A3, VPS52

Column: fendo-14-1163001.pdf-2-Unnamed_1
Genes (9): SETDB2, KRT6B, CCSER1, PLD1, TENM2, WSCD2, DIS3L2, COL4A3, UMOD

Column: fendo-14-1163001.pdf-3-Reported_gene
Genes (28): NRG4, MAFF, LOXL4, UMOD, HMGN4, GATM, LARP4B, BCAS3, FGF5, WDR72, NRIP1, SSB, DCDC1, SNX17, UNCX, MAP3K11, PRKAG2, STC1, SLC22A2, SH3BP4, GAB2, SLC34A1, SHROOM3, TPPP, NFATC1, CERS2, PCK1, CPS1

Column: fendo-14-1163001.pdf-5-Reported_gene
Genes (8): KAZN, HPN, CDH2, GLRA3, GCKR, FOXP2, FOXD2, CUBN
